Gene lists read by software from the paper's tables and supplementary files (Rummagene). Names were converted to human gene symbols, whatever the organism studied; row order is not kept.

Genes (5): ETFA, MMACHC, CPT1A, SLC22A5, ACADS
Column: pgpm-16-577.pdf-1-Mutant; pgpm-16-577.nxml--Mutant_Gene
Caption: cases of FAOD shared normal urinary organic acid results. These findings are presented in **Table 2**  Blood Free Carnitine, Acyl Carnitine Spectrum and Mutant Gene Types in 23 CasesNucleotide AlterationSLA22A5SLC22A5ACADSMMACHCETFACPT1A

Paper: PMC10254624
